Paper: PMC10998724
Gene lists read by software from the paper's tables and supplementary files (Rummagene). Names were converted to human gene symbols, whatever the organism studied; row order is not kept.

Column: GR2024-5549592.nxml-Table_1-Gene
Genes (9): CRKL HDAC1 HIRA JAM3 MAPK1 PI4KA TANGO2 ZDHHC8 ZFPM2
